Gene lists read by software from the paper's tables and supplementary files (Rummagene). Names were converted to human gene symbols, whatever the organism studied; row order is not kept.

Genes (58): TPH1, STC2, CA7, LRRC26, C9orf152, BEST4, SLCO4C1, SCAND1, CAPN9, CKB, ZBTB10, FOXA2, TMEM97, IFI27L2, ITLN1, SSTR1, SLC29A4, IFI27, RASD1, CLCA1, NTN1, MUC4, STARD10, BAMBI, CHGA, PEG10, WNK4, GLIPR2, B3GNT6, SPINK4, TOX, HK1, LIN7A, TUSC3, NICOL1, INSM1, ACP3, PPP1R3C, RAP1GAP, NEURL1, HAVCR1, SPIB, HEPACAM2, LIMCH1, TGFB1, NPDC1, KCNMA1, SPDEF, FBXL15, UBXN10, HES4, PTMS, GFI1, SCN5A, ELAPOR1, FCGBP, FMOD, CLIC6
Column: jci-133-166884-s066.xlsx-Figure_4D-Unnamed_0
Caption: Supporting data values

Genes (50): INSM1, SSTR1, BRSK1, YWHAQ, COMT, FEV, SLC7A5, RAB15, RAPGEF4, ADORA2A, INMT, CYP3A4, RGS10, DGAT2, SLC29A4, MAOB, TPH1, CHGB, CHGA, ALB, SLC16A2, RGS2, RGS14, HUNK, RGS12, RGS8, TDO2, RGS4, RGS16, SLC18A2, RGS7, SST, BRSK2, AANAT, YWHAH, DRD1, CYP2D6, RGS5, SLC6A4, OXTR, DDC, RGS11, RGS9, ADORA2B, NPRL3, HTR6, DRD2, QDPR, ADORA1, HTR2B
Column: jci-133-166884-s066.xlsx-Supp_Figure_7B-Unnamed_0
Caption: Supporting data values

Paper: PMC10617781
